Source: Rummagene, which extracts columns of genes from supplementary tables. Genes are given as human symbols even where the study used another organism, and not in the table's order.

Genes (1393): A1BG AAMDC AAMP ABCC4 ABCC5 ABCD2 ABCD3 ABCE1 ABCF1 ABI3BP ACAA1 ACAD9 ACADS ACAP1 ACAT1 ACBD3 ACE ACLY ACOT7 ACOT9 ACSL3 ACSL4 ACTA1 ACTB ACTC1 ACTG1 ACTN1 ACTN4 ACY1 ADAM9 ADD1 ADH1B ADH5 ADIRF ADK ADRM1 AEBP1 AGK AGL AGRN AHCY AHSA1 AHSG AIFM1 AIMP1 AIMP2 AKT1 ALCAM ALDH18A1 ALDH2 ALDOA ALDOC ALYREF AMBP AMY2B ANK2 ANO10 ANXA1 ANXA11 ANXA2 ANXA4 ANXA5 ANXA6 ANXA7 AOC3 AP1B1 AP1G1 AP1M1 AP2A1 AP2A2 AP2B1 AP2M1 AP2S1 AP3B1 AP3D1 AP3S1 APC2 APEH APEX1 API5 APMAP APOA1 APOB APOC3 APOE APOH APOL2 APOM APOO AQP1 ARCN1 ARF1 ARF4 ARF5 ARF6 ARL1 ARL3 ARL6IP5 ARL8B ARMC9 ARPC2 ARPC3 ARPC4 ARPC5 ARSA ARSB ASAH1 ASPG ASPH ASPN ATG2B ATG3 ATL1 ATOX1 ATP5MG ATP5MK ATP5PD ATP5PF ATP5PO ATP6V0A1 ATP6V0C ATP6V1F ATXN10 B3GALT4 BAG2 BAG3 BAG6 BANF1 BASP1 BAX BCAM BCAP31 BCAT1 BCAT2 BDH2 BDNF BIN1 BLMH BLVRB BMP1 BMPER BOLA2 BPNT2 BST1 BST2 BTF3 BUB3 BZW1 BZW2 C12orf57 C1QBP C1R C1S C6orf58 CAB39 CALD1 CALR CALU CAND1 CAP1 CAPG CAPZB CARM1 CAV1 CAV2 CAVIN1 CAVIN2 CBR1 CBR3 CBX1 CBX3 CCAR2 CCN1 CCN5 CCN6 CCRL2 CCT6A CD109 CD14 CD151 CD248 CD276 CD34 CD36 CD44 CD47 CD55 CD58 CD59 CD63 CD68 CD81 CD82 CD9 CD99 CDC26 CDC37 CDC42 CDC42BPB CDH11 CDIPT CDS2 CDV3 CEMIP CENPU CERS2 CETN2 CFHR1 CHAD CHCHD4 CHD4 CHD9 CHID1 CIAO1 CIRBP CISD1 CISD2 CKAP4 CLGN CLIC1 CLIC4 CLINT1 CLIP2 CLPP CMA1 CMBL CMC1 CMC2 CNBP CNDP2 CNIH4 CNN1 CNN2 CNN3 CNPY2 CNPY4 COA4 COA6 COL4A5 COMT COPA COPB1 COPB2 COPE COPG1 COPS4 COPS5 COPS6 COPS8 COPZ1 COTL1 COX17 COX5A COX5B COX6C COX7C CPNE1 CPNE3 CPSF6 CPT1A CPT1C CREG1 CRIP2 CRK CRKL CROCC CRTAP CRYAB CSDE1 CSE1L CSN2 CSN3 CSNK2B CSPG4 CSRP1 CSRP2 CSTF2 CTBP1 CTBP2 CTCF CTSA CTSG CUL4B CUTA CWC15 CXCL12 CXCL17 CYB5A CYB5B CYCS CYGB DAB2 DAD1 DAG1 DBNL DCD DCN DCPH1 DCPS DCTD DCTN1 DCTN2 DCTN4 DCXR DDAH1 DDAH2 DDB1 DDOST DDX1 DDX17 DDX21 DDX3X DDX5 DDX6 DECR1 DEGS1 DEK DENR DERL1 DFFA DHCR7 DHRS7 DHX15 DHX9 DKK3 DLD DNM1L DNM2 DNPEP DNPH1 DPM1 DPM3 DPP3 DPP4 DPP7 DPP9 DPY30 DPYD DR1 DTD1 DUS3L DUT DYSF EBP ECE1 ECH1 ECI2 ECM1 EDF1 EDIL3 EEA1 EEF1A1 EEF1B2 EEF1D EEF1G EEF2 EFEMP1 EFEMP2 EFHD2 EGFL7 EGFR EHD1 EHD2 EHD3 EHD4 EIF1 EIF3A EIF3B EIF3C EIF3D EIF3E EIF3F EIF3G EIF3H EIF3I EIF3J EIF3K EIF3L EIF3M ELAVL1 ELN ELOB ELOC EMC1 EMC2 EMC3 EMC7 EMC8 EMD ENAH ENPP1 ENSA EPDR1 EPN1 ERAP1 ERG28 ERH ERMP1 ERO1A ERP29 ERP44 ERVMER34-1 ESPNL ESYT1 ESYT2 ETFA ETFB EWSR1 EXOC4 F11R F13A1 FABP5 FADD FAF2 FAHD1 FARP1 FAS FBLL1 FBLN1 FBLN2 FBLN5 FBN1 FBN2 FDPS FDX1 FEN1 FERMT3 FGF2 FGL2 FHL1 FHL2 FHOD1 FIS1 FKBP2 FKBP3 FKBP4 FKBP7 FKBP8 FKBP9 FLII FLNA FLNB FLNC FLOT1 FLOT2 FMOD FN1 FOLR2 FRY FSCN1 FST FSTL1 FUBP1 FUBP3 FUS FXR1 FYCO1 FZD7 G3BP1 G3BP2 G6PD GAA GALE GALK1 GALM GALNS GAMT GANAB GATD3 GBP1 GCN1 GCSH GDF10 GDF15 GFPT1 GGCT GGH GHITM GID8 GIGYF2 GLIPR2 GLOD4 GLRX3 GMDS GMFB GMFG GMPPA GMPPB GMPR2 GNA11 GNA13 GNAI1 GNAI2 GNAI3 GNAQ GNL1 GNPNAT1 GNS GOLT1B GPC1 GPC6 GPD2 GPNMB GPRC5A GPX1 GPX3 GPX4 GPX8 GRB2 GREM1 GREM2 GRHPR GRN GRSF1 GSPT2 GSTA3 GSTK1 GSTM2 GSTM3 GSTO1 GSTP1 GTF2I GYS1 H1-0 H1-10 H2AC25 H2AX H2AZ2 HABP2 HACD2 HACD3 HACL2 HADHA HADHB HAGH HBB HBD HBE1 HBG2 HCFC1 HDAC1 HDDC2 HDGF HEBP1 HEBP2 HEXA HEXB HGF HGS HINT1 HK1 HK2 HLA-DPA1 HLA-DPB1 HLA-DRB3 HM13 HMCN1 HMGA1 HMGA2 HMGB1 HMGB2 HMGN1 HMGN4 HMOX1 HMOX2 HNRNPC HNRNPD HNRNPF HNRNPK HNRNPL HNRNPM HNRNPR HNRNPU HPRT1 HRG HSBP1 HSD17B10 HSDL2 HSPA5 HSPA9 HSPB1 HSPB6 HSPB7 HTRA1 HUWE1 HVCN1 HYOU1 HYPK IAH1 IBTK ICAM1 ICMT IDE IDH3A IDH3B IDI1 IDUA IFT25 IGF2 IGF2R IGFBP2 IGFBP4 IGFBP5 IGFBP6 IGLL5 IKBIP ILF2 ILF3 ILK IMPA1 INF2 IP6K1 IPO5 IPO7 IPO9 IST1 ITIH2 ITIH4 IVD JPT1 KANK2 KDSR KHSRP KIF5B KLC1 KPNB1 KTN1 KYAT3 LAMA2 LAMA3 LAMA4 LAMA5 LAMB1 LAMB2 LAMB3 LAMC1 LAMC2 LAMP1 LAMP2 LARP1 LASP1 LBH LBR LDHA LDHB LDLR LEMD2 LEMD3 LETM1 LHPP LIAS LIMA1 LIMS1 LIN7C LMAN1 LMAN2 LMF2 LMNA LMNB1 LMNB2 LMO7 LMOD1 LOXL1 LOXL2 LPAR1 LPP LPXN LRP1 LRP8 LSAMP LSM1 LSM2 LSM3 LSM5 LSM8 LTBP1 LTBP2 LTBP4 LTC4S LUM LXN LZIC MACF1 MAGT1 MAL MALL MALT1 MANBA MANF MAP1A MAP1B MAP1S MAP2 MAP4 MAT2B MATR3 MAVS MBL2 MBNL3 MBOAT7 MCAM MCAT MCFD2 MCM3 MCM4 MCM6 MCM7 MCTP2 MCTS1 MCU MEA1 MECP2 MEMO1 MESD MFAP2 MFAP4 MFAP5 MFF MFGE8 MGP MGST1 MGST2 MGST3 MIA3 MICOS13 MIF MLEC MMP1 MMP14 MMP19 MMP2 MMP28 MMP7 MMP9 MMRN1 MMRN2 MND1 MOB1A MOB4 MOGS MOV10 MOXD1 MPC2 MPI MPV17 MRC2 MRS2 MSH2 MSRB3 MT-ATP6 MT-CO1 MT-CO2 MT-CYB MT1A MT1E MT1G MT1X MTAP MTARC2 MTCH1 MTCH2 MTDH MTPN MUC1 MVP MXRA7 MXRA8 MYADM MYDGF MYG1 MYH10 MYH11 MYH14 MYH9 MYL1 MYL6 MYL6B MYL9 MYLK MYO1B MYO1C MYO1D MYOF MYZAP NAA15 NACA NAGA NAGK NAMPT NASP NCEH1 NCKAP1 NCLN NDRG1 NEDD8 NEGR1 NEK9 NENF NEURL1 NEXN NFIC NID1 NID2 NIT1 NIT2 NME1 NME2 NMT1 NNMT NOD1 NOL3 NOMO1 NONO NOP56 NOP58 NPC1 NPC2 NPLOC4 NPM1 NPNT NPTN NQO1 NQO2 NRDC NRM NRP1 NSDHL NSF NT5C NUCB1 NUCB2 NUCKS1 NUDC NUDT21 NUDT5 NUMA1 NUP37 NUP88 NUP93 NUTF2 OAT OLA1 OLFM4 OPA1 OPTN ORM1 OSTC OSTF1 OTUB1 OXSR1 P3H1 P3H3 P4HA1 P4HA2 P4HB PA2G4 PABPC1 PABPC4 PABPN1 PAFAH1B1 PAIP2 PALLD PALM PALM2AKAP2 PARK7 PARP1 PARP4 PARVA PARVB PCBP1 PCBP2 PCCB PCNA PCNP PCSK9 PDCD4 PDCD5 PDCD6 PDE5A PDGFB PDIA3 PDIA4 PDIA5 PDIA6 PDXK PEA15 PEBP1 PECAM1 PEPD PEX19 PFDN1 PFDN2 PFDN4 PFDN5 PFDN6 PGAM1 PGAM4 PGAM5 PGK1 PGM1 PGM2 PGM3 PGS1 PHB1 PHB2 PHF5A PHGDH PHPT1 PIGS PIGT PIN1 PLAT PLD3 PLEC PLEK PLIN2 PLIN3 PLLP PLOD1 PLOD2 PLOD3 PLP2 PLPP3 PLS1 PLS3 PLTP PLVAP PML PMP22 PNKP PNPO PODN PODXL POLDIP3 PON2 POSTN POTEE PPIA PPIB PPIC PPIH PPIL1 PPIL3 PPM1F PPME1 PPP1CA PPP1CB PPP1R12A PPP1R2 PPP1R3A PPP2R1A PPP4C PPT1 PQBP1 PRAF2 PRDX1 PRDX2 PRDX3 PRDX4 PRDX5 PRDX6 PRELP PREP PRG2 PRG4 PRKDC PRMT1 PROCR PRPF19 PRPF31 PRPS1 PRRC1 PRRX1 PSIP1 PSMD1 PSMD2 PSMD3 PSMD4 PSMD5 PSMD6 PSMD7 PSMD8 PSMD9 PSME1 PSME2 PSME3 PSMF1 PSPC1 PTBP1 PTGDS PTGIS PTGR1 PTK7 PTMA PTMS PTPA PTX3 PUDP PUF60 PURA PURB PXDN PYGB PYGL PYM1 QDPR QSOX1 RAB10 RAB13 RAB14 RAB1A RAB1B RAB21 RAB23 RAB2A RAB32 RAB34 RAB35 RAB3A RAB3B RAB5A RAB5B RAB5C RAB6A RAB6C RAB7A RAB8A RAB8B RAC1 RAC2 RAD50 RAI14 RALA RALB RALY RAN RAP1A RAP1B RAP1GDS1 RAP2B RBBP4 RBBP7 RBM14 RBM3 RBM4 RBM8A RBMX RBP2 RBX1 RCN1 RCN2 RCN3 RDH11 RECK REEP5 RER1 RFTN1 RGCC RGN RGS11 RHEB RHOA RHOB RHOC RHOG RIC8A RMDN3 RNPS1 RO60 ROCK2 RPL14 RPN1 RPN2 RRAGA RRAGC RRAS RRAS2 RRBP1 RRM1 RRS1 RSU1 RTCB RTN1 RTN3 RTN4 RUFY1 S100A6 S1PR2 SACM1L SAE1 SAFB SAMM50 SAP18 SAR1A SAR1B SARNP SART3 SBDS SCFD1 SCN2A SCNM1 SCOC SCP2 SCPEP1 SCRN1 SCRN2 SDC4 SDF2 SDHA SDHB SEC13 SELENOM SEPTIN10 SEPTIN11 SEPTIN7 SEPTIN8 SEPTIN9 SERPINA1 SERPINA3 SERPINB2 SERPINE1 SERPINF1 SET SF3A1 SF3A3 SF3B1 SF3B2 SF3B3 SF3B4 SFPQ SFRP1 SFXN1 SFXN3 SGCB SGCD SGTA SHPK SIAE SIRPA SKIC8 SKP1 SLC25A6 SLC26A3 SLC30A7 SLC44A1 SLC44A2 SLMAP SLPI SMC1A SMC3 SMPDL3A SMR3B SND1 SNRPA SNRPD1 SNRPD2 SNRPD3 SNTB1 SNTB2 SNX1 SNX12 SNX18 SNX2 SNX3 SNX5 SNX6 SNX9 SOAT1 SOS1 SP7 SPAG1 SPAG9 SPART SPCS1 SPCS2 SPCS3 SPNS1 SPON1 SPTBN1 SRP14 SRP19 SRP54 SRP68 SRP72 SRPRA SRPRB SRPX SRPX2 SRRM2 SRRT SRSF1 SRSF2 SRSF3 SRSF6 SRSF7 SRSF9 SSBP1 SSRP1 STAB1 STAM STAT1 STAT2 STAT3 STAT6 STC1 STING1 STIP1 STMN1 STMN2 STOM STRAP STT3A STT3B STX12 STX4 STX6 STX7 SUMF2 SUMO1 SUMO2 SUN1 SUN2 SURF4 SUSD2 SVIL SYK SYNC SYNE1 SYPL1 SZRD1 TAF15 TAP1 TAP2 TAPBP TBCA TBCB TBCD TBCE TBL2 TECR TENM4 TFG TFPI2 TFRC TGM2 THBS2 THBS3 THBS4 THOP1 THRB THSD4 THY1 TIAL1 TIMM13 TIMM44 TIMM50 TIMM9 TIMP1 TIMP2 TIMP3 TIPRL TJP2 TKT TLN1 TLN2 TMA7 TMBIM1 TMC5 TMCO1 TMED1 TMED2 TMED4 TMED5 TMED7 TMED9 TMOD3 TMX1 TMX2 TMX3 TMX4 TNPO1 TNS3 TNXB TOM1 TOMM22 TOMM40 TOMM6 TOP1 TPBG TPD52L2 TPM1 TPM2 TPM3 TPM4 TPP1 TPP2 TPR TPT1 TRA2B TRAM1 TRAP1 TRIM28 TRIM7 TRIOBP TRIP10 TRIP6 TRPV2 TSN TUFM TWF1 TWF2 TWSG1 TXLNA TXNL1 TXNRD1 TXNRD2 TYRP1 U2AF1 U2AF2 UACA UAP1 UBA1 UBA3 UBA6 UBE2I UBE2K UBE2M UBE2N UBL5 UBXN1 UBXN4 UCHL1 UCHL3 UFL1 UFM1 UGDH UPF1 UQCR10 UQCRC1 UQCRC2 UQCRH USO1 USP9X UTS2 VAMP3 VAPA VAPB VASN VASP VAT1 VBP1 VCAN VDAC1 VDAC2 VDAC3 VGF VMP1 VNN1 VPS28 VPS29 VPS35 VPS4B VTA1 VTI1B VWA1 VWF WASF2 WDFY1 WDR1 WDR44 WDR7 WDR77 WDR82 WFS1 WLS WNT11 WNT2 WNT2B WNT5A WNT5B XPNPEP1 XPO1 XRCC5 XRCC6 XRN2 YAP1 YIF1A YIF1B YIPF5 YKT6 YLPM1 ZMPSTE24 ZYX
Column: 41598_2018_23702_MOESM3_ESM.xlsx-Identified_proteins-Gene_names
Caption: Supplementary Table S3

Genes (624): A1BG ABCA3 ABCD2 ABI3BP ACAA1 ACADL ACADM ACADS ACAT1 ACOT1 ACTA1 ACTB ACTC1 ACTG1 ACTN1 ACTN4 ACY1 ACYP1 ADH1B ADH5 ADIRF ADK AEBP1 AGR2 AGRN AHCY AHSG ALCAM ALDH2 ALDOA ALDOC ALYREF AMBP ANXA1 ANXA11 ANXA2 ANXA3 ANXA4 ANXA5 ANXA6 ANXA7 AOC3 AP1B1 AP2B1 APEH APEX1 API5 APOA1 APOA2 APOD APOE APOH AQP1 ARCN1 ARF1 ARL6IP5 ARPC2 ARPC3 ARPC4 ARPC5 ASAH1 ASPN ATOX1 ATP5ME ATP5PD ATP5PF ATP5PO AZGP1 BAG3 BANF1 BASP1 BCAM BCAT2 BDH2 BIN1 BLMH BLVRB BST2 C1QB C1QBP C1QC C1R C1S C1orf116 C2 C4BPA C6orf58 CALD1 CALR CALU CAMP CAP1 CAPG CAPZB CAV1 CAVIN1 CAVIN2 CBR1 CBR3 CBX3 CCAR2 CCN6 CD14 CD44 CD47 CD55 CD59 CD81 CD9 CD93 CDC37 CDC42 CDV3 CFB CFHR1 CFHR2 CIRBP CKAP4 CLIC1 CLIC2 CLIC3 CLIC4 CLIC5 CMBL CNBP CNDP2 CNN1 CNN2 CNPY2 CNPY3 COMT COTL1 COX17 COX5B COX6C CPNE3 CPT1A CRIP1 CRIP2 CRK CRKL CROCC CRP CRYL1 CSRP1 CSRP2 CTSA CTSG CYB5A CYCS CYP21A2 DBNL DCN DCTN1 DCTN2 DCUN1D1 DCXR DDAH1 DDAH2 DDB1 DHX9 DLD DMBT1 DNPEP DPP3 DPP4 DUT ECH1 EDF1 EEA1 EEF1A1 EEF1B2 EEF1D EEF2 EFEMP1 EFHD2 EGFL7 EHD1 EHD2 EHD3 EHD4 EIF3B EIF3D EIF3G ELAVL1 ELN ENAH EPCAM ERAP1 ERAP2 ERH ERP29 ERP44 ERVMER34-1 ETFA ETFB EVPL F11R F13A1 FABP4 FABP5 FAHD1 FBLN1 FBLN2 FBLN5 FBN1 FBN2 FCN3 FDX1 FHL1 FHOD1 FKBP2 FKBP3 FKBP4 FKBP5 FLNA FLNB FLNC FN1 FSCN1 FUBP1 FUS G3BP1 G6PD GAA GALM GANAB GATD3 GGCT GGH GLIPR2 GLOD4 GMFB GMFG GMPPB GMPR2 GNAI1 GNAI2 GNAI3 GNAQ GNS GPD1L GPNMB GPRC5A GPX1 GPX3 GPX4 GRB2 GRHPR GRN GSTA2 GSTM2 GSTM3 GSTO1 GSTP1 H1-0 H2AX H2AZ2 HADHA HADHB HAGH HBB HBD HBE1 HBG2 HDGF HEBP1 HEBP2 HEXA HEXB HGS HIBCH HINT1 HK1 HLA-DRB3 HM13 HMGB1 HMGB2 HNRNPC HNRNPD HNRNPF HNRNPK HNRNPL HNRNPM HNRNPU HSD17B10 HSPA5 HSPA9 HSPB1 HSPB6 ICAM1 IDH3A IFI30 IGLL5 IL18 ILF3 ILK INF2 ITIH2 ITIH4 IVD JCHAIN KANK2 KHSRP KLC1 KNG1 KPNB1 KTN1 LAMA3 LAMA4 LAMA5 LAMB1 LAMB2 LAMB3 LAMC1 LAMC2 LAMP1 LASP1 LCN2 LDHA LDHB LHPP LIMA1 LIMS1 LMAN2 LMCD1 LMNA LMNB1 LMNB2 LMO7 LPP LRP1 LSAMP LTBP1 LTBP2 LTBP4 LUM MACF1 MAP4 MAT2B MCAM MECP2 MFAP4 MIF MMP9 MNDA MPRIP MRC1 MRS2 MSH2 MSLN MT-CO2 MT-CYB MTPN MVP MYDGF MYH10 MYH11 MYH14 MYH9 MYL6 MYL6B MYL9 MYLK MYO1C MYOF MZB1 NAGK NAMPT NAPSA NCKAP1 NEDD8 NEXN NID1 NID2 NIT1 NIT2 NME1 NME2 NONO NPC2 NPM1 NPNT NUCB1 NUCB2 NUCKS1 NUDT5 NUMA1 NUTF2 OCLN ORM1 OSTF1 OXSR1 P4HB PA2G4 PABPC1 PABPC4 PABPN1 PAFAH1B1 PALLD PALM2AKAP2 PARK7 PARP1 PAWR PCBP1 PCBP2 PCCA PCCB PCDH1 PCNA PCNP PDIA3 PDIA4 PDIA6 PDXK PEA15 PEBP1 PEBP4 PECAM1 PEPD PFDN1 PFDN2 PGAM1 PGAM4 PGK1 PGM1 PGM5 PGS1 PHB1 PHB2 PHF5A PHPT1 PIGR PLCD1 PLD3 PLEC PODXL POSTN POTEE PPBP PPIA PPIB PPP1CA PPP1CB PPP1R12A PPP1R3A PPP2R1A PPP4C PPT1 PRDX1 PRDX2 PRDX3 PRDX4 PRDX5 PRDX6 PRELP PRMT1 PRPS1 PRTN3 PSMD2 PSMD4 PSMD9 PSME1 PTBP1 PTGR1 PTMA PTMS PYGB PYGL QDPR RAB10 RAB13 RAB14 RAB1A RAB1B RAB21 RAB2A RAB35 RAB5A RAB5B RAB5C RAB6A RAB7A RAB8A RAC1 RAC2 RALA RALB RALY RAN RAP1A RAP1B RBM3 RBMX RCN1 RETN RGS11 RHOA RHOC RHOG RO60 RPN1 RRAS RRAS2 RRBP1 RSU1 RTN4 S100A6 S100P SAA1 SARNP SBDS SCEL SCN2A SCP2 SCRN1 SCRN2 SDHA SEPTIN7 SEPTIN8 SEPTIN9 SERPINA1 SERPINA3 SERPINF1 SET SF3B3 SF3B4 SF3B5 SFPQ SGTA SIRPA SKP1 SLC25A6 SLC26A3 SLK SLPI SND1 SNRPD1 SNRPD2 SNX1 SNX2 SNX3 SNX5 SPAG1 SPON1 SPTBN1 SRC SRP14 SRSF1 SRSF2 SRSF3 SRSF7 SSBP1 STAM STIP1 STMN1 STMN2 STOM STRAP STX12 STX3 STX7 SULT1A1 SUMF2 SUMO2 SUSD2 TAF15 TBCA TBCB TES TFRC TGM2 THRB THYN1 TIMM9 TIMP1 TIMP3 TJP2 TKT TLN1 TLN2 TMOD3 TNS3 TNXB TPD52L2 TPM1 TPM2 TPM3 TPM4 TPP1 TPPP TPPP3 TPT1 TRIM28 TRIOBP TSTD1 TUFM TWF2 TXNL1 TXNRD1 TYRP1 UBA1 UBE2I UBE2N UFM1 UQCRC1 UQCRC2 UQCRH VAPA VASP VAT1 VCAN VDAC1 VDAC2 VPS29 VPS35 VWF WDR1 WFS1 XPNPEP1 XRCC5 XRCC6 YAP1 ZYX
Column: 41598_2018_23702_MOESM2_ESM.xlsx-Identified_proteins-Gene_names
Caption: days of culture and monolayer cultures were 1211, 1609 and 2094, respectively (Supplementary Tables **S2**)  Supplementary Table S2

Paper: PMC5882971
